Source: Rummagene, which extracts columns of genes from supplementary tables. Genes are given as human symbols even where the study used another organism, and not in the table's order.

Genes (22): ACACB ACE APOE CARS1 CNDP1 ELMO1 ENPP1 EPO FABP2 FRMD3 HMGA2 HNF1A KCNQ1 LIMK2 OR2AK2 PCSK9 PHACTR1 PPARG PRKCB SLC12A3 SORBS1 UNC13B
Column: JDI-7-139.nxml--Ethnic_group
Caption: with diabetic nephropathy. The results from some of these studies are summarized in Table **1**  Summary of genetic variants for diabetic vascular complicationsMulti‐ethnicCDKN2A/2BPHACTR1CELSR2‐PSRC1‐SORT1HNF1APCSK9rs2383206rs10911021EuropeanACERAGEUNC13BEPOELMO1rs1888747FRMD3CARSCPVL/CHN2SORBS1rs1805101rs7583877rs12437854rs7588550rs13447075rs2648862rs11769039Aldose reductaseAPOEPPARGKCNQ1CNDP1FABP2HMGA2Near IRS2SLC12A3ACACBrs4646994PRKCB1ENPP1OR2AK2LIMK2rs2720709PVT1

Paper: PMC4773661
